Paper: PMC3778836
Source: Rummagene, which extracts columns of genes from supplementary tables. Genes are given as human symbols even where the study used another organism, and not in the table's order.

Column: ncomms3338.nxml--Gene
Caption: of heterozygous loss of HELQ in ovarian cancer is comparable to RAD51C and RAD51D (**Table 1**)  Copy number variations for HELQ and RAD51 paralogs in ovarian cancerHELQRAD51DRAD51CRAD51BXRCC2XRCC3
Genes (6): XRCC3 RAD51C HELQ XRCC2 RAD51B RAD51D
